Gene lists read by software from the paper's tables and supplementary files (Rummagene). Names were converted to human gene symbols, whatever the organism studied; row order is not kept.

Genes (14): CCL4, MRC1, IRF3, CCR7, CXCL11, IL10, ICAM1, RPL37A, CD36, CCL22, IDO1, CCL3, CCL1, ACTB
Column: fimmu-08-00148.nxml--Gene
Caption: Gene-specific primers, presented in Table **1**  Primers sequences used for Real-Time PCRTNFαIL-1βIL-8IL-12 p35IL-10TGFβCCL1CCL3CCL4CCL22CCR7CXCL11CHI3L-1CD36CD54IDO1IRF3Klf4MRC1NFκB p65PPARcMHC IMHC IIRPL37AACTB

Paper: PMC5316519
